Gene lists read by software from the paper's tables and supplementary files (Rummagene). Names were converted to human gene symbols, whatever the organism studied; row order is not kept.

Genes (35): DAP3, MRPL12, MRPL13, MRPL14, MRPL15, MRPL16, MRPL17, MRPL21, MRPL24, MRPL47, MRPL55, MRPL9, MRPS17, MRPS21, MRPS23, RACK1, RPL11, RPL19, RPL23, RPL28, RPL32, RPL34, RPL36, RPL5, RPL8, RPLP1, RPLP2, RPS14, RPS16, RPS24, RPS27, RPS3A, RPS6, RPS7, RPS8
Column: 13578_2024_Article_1316.nxml-Table_1-RPs_MRPs

Paper: PMC11529329
